Paper: PMC5031214
Gene lists read by software from the paper's tables and supplementary files (Rummagene). Names were converted to human gene symbols, whatever the organism studied; row order is not kept.

Column: STEM-34-2306-s009.xlsx-Sheet1-Gene
Caption: Supplementary Information Table 4  Click here for additional data file
Genes (16): CDX2, FGF5, FOXA1, FOXA2, GAPDH, GATA4, HAND1, KLF4, LIN28A, MIXL1, NANOG, PAX6, POLR3G, SOX2, TBXT, ZIC2
